Paper: PMC12063138
Source: Rummagene, which extracts columns of genes from supplementary tables. Genes are given as human symbols even where the study used another organism, and not in the table's order.

Column: main.nxml-Table_3-Protein
Genes (5): APP, CD79A, SOX10, DYSF, ZNF638
